Paper: PMC7711084
Gene lists read by software from the paper's tables and supplementary files (Rummagene). Names were converted to human gene symbols, whatever the organism studied; row order is not kept.

Column: CTM2-10-e198-s008.doc-0-Gene
Caption: Supporting information  Click here for additional data file
Genes (10): LRRC2 KRT79 HMBOX1 GPR179 ACKR5 CD86 BICC1 PROM2 PPP6R1 RPA4
